Paper: PMC3128674
Gene lists read by software from the paper's tables and supplementary files (Rummagene). Names were converted to human gene symbols, whatever the organism studied; row order is not kept.

Column: v1.xml-Table_2-Gene_Symbol
Genes (18): AZGP1 C2 C4B C4BPB C5 C6 C8B C9 CFHR3 CFI GPX3 HABP2 LRG1 PROS1 SERPINA4 SERPINA7 SERPINF1 SHBG

Column: v1.xml-Table_3-Gene_Symbol
Genes (5): ALB HBB HBD SPTA1 SPTB

Column: v1.xml-Table_4-Gene_Symbol
Genes (8): APOH C4BPA C8B CLU F13A1 HPX HRG IGL
